Source: Rummagene, which extracts columns of genes from supplementary tables. Genes are given as human symbols even where the study used another organism, and not in the table's order.

Genes (5): AR C1orf210 GRP SIM2 TFPI
Column: 41747_2018_Article_38.nxml--Acronym
Caption: DeHCA score was calculated using the previous parameters with the formula reported in Table **1**  Parameters for DeHCA score calculationFOC1BNEPIFOC2ARBILSIMTEMP

Paper: PMC5911436
